Paper: PMC11996101
Gene lists read by software from the paper's tables and supplementary files (Rummagene). Names were converted to human gene symbols, whatever the organism studied; row order is not kept.

Column: APJCP-25-4067-s001.pdf-7-RB1
Genes (21): CD274, CD70, CTLA4, CXCL1, FASLG, FOXM1, GLI1, LCN2, LYN, MAPK1, MAPK3, PARP1, PARP2, PDCD1, PIK3CA, PTGS2, ROS1, SKIL, SLPI, THBS2, TPX2

Column: APJCP-25-4067-s001.pdf-8-VEGFA
Genes (6): FLT1, GDF15, IL6, KDR, PDPN, SATB2
